Paper: PMC11275051
Source: Rummagene, which extracts columns of genes from supplementary tables. Genes are given as human symbols even where the study used another organism, and not in the table's order.

Column: cancers-16-02545.nxml-Table_2-Target
Genes (5): CDH6, ERBB2, SLC34A2, TACSTD2, VTCN1
